Paper: PMC7860246
Gene lists read by software from the paper's tables and supplementary files (Rummagene). Names were converted to human gene symbols, whatever the organism studied; row order is not kept.

Column: 13321_2021_486_MOESM1_ESM.docx-0-Target
Caption: entire DUDE set. The basic information of Dataset I is shown in Additional file **1**  Additional file 1. Supplementary materials
Genes (7): ABL1, AKT1, AKT2, BRAF, CXCR4, KIF11, NR3C1
